Gene lists read by software from the paper's tables and supplementary files (Rummagene). Names were converted to human gene symbols, whatever the organism studied; row order is not kept.

Genes (40): MMEL1 NRM ZNF831 FCRL3 PADI2 UBASH3A TMEM151B HLA-DPB1 RAD51B PCDH18 IRF5 MACIR PHF19 IL6R PADI4 BLK MAS1L ARID5B PLCL2 SUOX CABCOCO1 RASGRP1 LBH TBC1D22B CD40 CCL21 COG6 EOMES SYNGR1 GRB7 ZFP36L1 STAT4 CCR6 CTLA4 CASZ1 CACNB2 RAVER1 SPRED2 PHTF1 AARS2
Column: Table2.docx-0-Nearest_Gene_s

Paper: PMC10175685
